Paper: PMC8558555
Source: Rummagene, which extracts columns of genes from supplementary tables. Genes are given as human symbols even where the study used another organism, and not in the table's order.

Column: Table_2.xlsx-Sheet1-Table_S2_Primers_for_qRT-PCR
Caption: Click here for additional data file
Genes (5): BMI1, CD24, GAPDH, NANOG, POU5F1

Column: Table_1.xlsx-Sheet1-Unnamed_1
Caption: Click here for additional data file
Genes (145): ABL1, ABL2, ACIN1, ACVR1B, ADAM29, AFF3, ALK, AMER1, ANGPT1, APC, AR, ARID1A, ARID1B, ARID2, ATM, ATRX, AURKA, AXIN1, AXL, BAP1, BCL11A, BRAF, BRD4, C1S, CBL, CCND2, CDH23, CDK12, CDK13, CDKN2A, CHD3, CHD6, CIC, CREBBP, CTCF, CTNNB1, DDR1, DDR2, DNMT3A, DRGX, DUSP22, EGFR, ELF3, EPHA2, EPHA5, EPHB6, ERBB3, ERBB4, ERCC3, ESR1, EWSR1, EXT2, EZH2, FANCD2, FANCG, FANCM, FAT1, FAT2, FGF6, FGFR4, FLT3, FLT4, FMN2, FOXP1, GAB2, GALNT12, GATA2, GNAS, GRIN2A, H2BC12, HCN1, HDAC4, HGF, HSPD1, IFITM3, JAK1, KAT6B, KDM6A, KDR, KEAP1, KMT2A, KMT2C, KRAS, KRTAP5-5, LEF1, LRP1B, MAP2K4, MAP3K1, MAPK1, MAPK3, MED12, MET, MLH3, MLLT3, MN1, MYCL, NOTCH1, NOTCH2, NOTCH3, NOTCH4, NRAS, NSD1, NTRK3, OR2T4, PALB2, PBRM1, PER1, PIK3CG, PIK3R1, PKHD1, POLD1, POLE, PPP2R1A, PRX, PTCH2, RAF1, RARA, RBM10, RET, RNF43, ROBO3, SDHA, SF3B1, SLX4, SMAD4, SMARCA4, SMARCE1, SMO, SPRR3, SUFU, SULT1A1, TAF15, TAL1, TET2, TGFBR1, TGFBR2, TMPRSS2, TOP2A, TP53, TSHZ3, TSPAN3, U2AF1, ZFHX3, ZMAT3, ZNF638
